Paper: PMC12267434
Gene lists read by software from the paper's tables and supplementary files (Rummagene). Names were converted to human gene symbols, whatever the organism studied; row order is not kept.

Column: 41598_2025_6756_MOESM3_ESM.xlsx-Sheet1-RBP
Genes (40): HNRNPA1 SRSF1 HNRNPL TAF15 RBFOX2 RBMX SCAF8 IGF2BP1 ELAVL1 ALYREF FIP1L1 DDX3X HNRNPM RC3H1 NXF1 HNRNPU SSB YTHDF1 FUS CELF2 U2AF2 SCAF4 IGF2BP2 DDX54 RNPS1 UPF1 IGF2BP3 EWSR1 PCBP2 CHTOP MBNL2 HNRNPC QKI ELAVL3 RRBP1 TARDBP CSTF2T PTBP1 HNRNPA2B1 LIN28B

Column: 41598_2025_6756_MOESM3_ESM.xlsx-Sheet1-geneName
Genes (5): PADI4 BICDL2 ARHGAP24 ST3GAL6 AVIL
